Paper: PMC5224506
Gene lists read by software from the paper's tables and supplementary files (Rummagene). Names were converted to human gene symbols, whatever the organism studied; row order is not kept.

Column: gkw834.nxml--Gene_name
Caption: Table **1**  ADAR1-RNPs proteins in HIV-1 expressing cells identified by nano-LC MS/MS. ProteinPilot Unused ProtScore (Conf) >1.30 (95.0%). All the 14 non-ribosomal proteins indentified as putative ADAR1-interacting factors are separated from the ribosomal proteins and URB1 protein considered as contaminants of the affinity purification procedureADAR1 (DSRAD)PSF (SFPQ)ADAR2 (ADARB1)DHX15NCLHSPA8TOP1PABPC1NONO (p54 nrb)HSPA1A/1BHNRNPLHSPA1LTUBBG3BP2TUBB4BURB1RPLP0RPL10ARPL15RPL14RPL7RPS8RPL13
Genes (18): DHX15, G3BP2, HNRNPL, HSPA1L, HSPA8, NUCLEOLIN, PABPC1, RPL10A, RPL13, RPL14, RPL15, RPL7, RPLP0, RPS8, TOP1, TUBB, TUBB4B, URB1
